Paper: PMC9109364 (part 2 of 6)
Gene lists read by software from the paper's tables and supplementary files (Rummagene). Names were converted to human gene symbols, whatever the organism studied; row order is not kept.

Column: 12931_2022_2046_MOESM1_ESM.xlsx-IFNvsControl-Unnamed_0
Genes (456): EXOC3L1, XRN1, TLDC2, HLA-DRB1, ELN, VCAM1, MT1E, CCNJL, CSRNP3, STOX2, HAPLN3, BATF3, CXCL11, EID3, HSD17B6, ABCB1, ZNF488, OASL, ZMYND15, NOD2, ZNFX1, GADD45G, PTGIS, CNN1, SAMD12, GSAP, SARDH, FAIM2, DES, CPXM1, ART3, APOL1, C3, ZNF385D, APOBEC3G, IL32, CD14, CA11, ENPEP, HLA-DMA, CP, TESK2, CEACAM1, BTN3A2, UBA7, IFIT2, PDE1A, LGI4, TRIM22, THEMIS2, IFIT5, ACTN2, GPER1, LGI1, IFITM3, CCL5, CXCL9, PDE4D, IFIT3, IGSF10, CD40, AFF2, IFIT1, MT2A, DRP2, FCGR2A, SLC39A8, PARP10, TM4SF20, IFIH1, TNFRSF1B, CCL13, IL12RB1, NDNF, TAP1, CDH5, NANOS1, GAP43, APOL3, ERAP1, RNF213, JAK2, ASPA, GRAMD2A, FAM124A, GRAMD1C, DHX58, IL31RA, INSRR, KCNJ12, PIK3C2B, HLA-DOB, C5AR2, SCN3A, CYP26B1, RUNX3, CCL8, SAMHD1, TNFRSF14, FAM107A, NKX3-1, GBP1, ATP1A2, CCL2, OAS1, LYPD5, IL4I1, RIPK2, PDE3A, UBE2L6, SCAMP5, TGM2, A2M, B2M, NMI, CCDC68, FSTL5, TLR2, BDKRB1, PSMB9, STXBP6, PKD1L2, KCND3, RASD2, BHLHE41, ST6GAL1, C11orf87, KCNJ15, IL15RA, TNFRSF10D, FAM20A, MLKL, TRPC6, OTOGL, CACNG6, PPM1H, ATP8B4, AGBL2, CFAP263, IFI44, BTC, LGALS9, FBXO6, NGFR, CLIC2, SOCS1, GBP6, DLGAP5, SMN1, RNF19B, HLA-DMB, VAT1L, SCML1, PIEZO2, RBM47, PRKCZ, CARD16, DLK1, CCL11, PSG1, SCN2B, OAS3, PMAIP1, PCLO, CFH, CCDC169, AK4, TNFSF13B, MEX3B, ISG20, ASIC1, MAP2K6, IFI30, CMPK2, LRRC17, MT1M, DEXI, HLA-DQB1, VAMP5, SGCD, FER1L6, GBP3, SFXN2, PRSS35, SLC12A7, RIPOR2, PLA1A, ANGPTL1, IFITM1, VASH2, GOLM1, KDR, ADAMTSL3, GRM4, LY75, BTN3A1, TRAPPC3L, PSMB10, NAMPT, GIPR, C20orf141, FRRS1L, IFI6, XAF1, RHBDF2, PYCR1, PSME1, CADPS2, OMG, LRRTM2, ITK, MX2, TSPAN13, HLA-F, LRRN1, ADGRF3, ACSL5, FHAD1, CTSS, ATF3, STAT1, NUB1, FLT3LG, LONRF2, NLRC5, ENPP5, WARS1, APOL4, IRF1, BST2, ACTG2, KCTD14, ARL9, APOL2, TMEM35A, HERC6, MST1R, KIAA0040, GCH1, RIGI, APOL6, FAM13C, PKIA, NOS2, TNFSF10, MUC1, IFI44L, HLA-DRA, GIMAP2, CACNA1G, PXT1, DDX60, CCDC194, SPARCL1, TRIM21, KCNK15, PARP9, CXCL16, SLFN11, SQOR, MICB, UBD, HHIP, SP100, WNT2, HLA-E, PLAAT4, SLC25A28, BRIP1, CD74, GBP5, CD274, EPSTI1, SLC37A1, SEPTIN4, PPA1, AKR1C3, HERC5, C1QTNF7, SMTNL1, KCND2, TMEM229B, BTN3A3, SLFN13, PSTPIP2, ANO4, OR2I1, KANK4, RASSF9, TNFAIP2, SLC7A14, PRRG4, FBXL22, PML, FLRT3, CCL7, SSTR2, IFI35, CPA4, MX1, CFB, SLC2A5, RASSF2, PIK3AP1, GJD3, VSNL1, HSPA12B, FKBP5, CXCL10, CETP, EXOC3L4, FAM241A, DDX60L, HLA-DOA, AIM2, LRATD1, PSME2, CSF1, ICAM1, TAP2, SLC15A3, LAP3, HELZ2, UHMK1, CD7, SAMD9, SERPING1, SP110, CLIC3, SAMD9L, IDO1, CHRNA1, NTRK1, L3MBTL4, HLA-A, FBXO39, SPTLC3, PTGS2, MYOM1, IRF8, FZD5, CALHM6, MSX1, STAT2, DTX3L, OAS2, ELFN2, TAPBPL, GBP2, GRIP2, ERAP2, GPR137C, CPEB1, KLHDC7B, IL33, MOV10, GSDMD, BOLA2B, IRF7, COL21A1, GUCY1A1, INHBE, TMEM140, SLAMF8, INMT, EXTL1, DEPTOR, ETV7, TMEFF1, SECTM1, RAB27B, AVIL, KRT4, STAC, GLI1, RARRES1, PLCH1, XIRP1, BATF2, GK, RGS16, FYB1, SORBS2, HLA-DPB1, LRRN2, TRIM69, ISG15, IFI27, CR1L, SLX1B, CASP1, ASPHD2, ZNF385B, DEPP1, LGALS3BP, OPTN, PSMB8, PDCD1LG2, OLFM2, PIK3R3, CRACD, TAPBP, FAM167B, HLA-C, RAB31, MCUB, EBF3, MMP25, BMAL2, ZNF267, CX3CL1, NAP1L3, SYPL2, PLSCR1, RAB20, CRYBG1, TRAFD1, C4A, GALNT18, RTP4, GMPR, SERPINB2, STEAP4, IL18BP, IL12A, TYMP, ALPK1, DPYS, GBP4, PARP14, ALDH3A1, IGFLR1, ADAP1, HLA-B, PLCL1, CIITA, C4B, CREB5, IRF2, HLA-DPA1, APLN, USP18, JAKMIP3, CIMAP1B, HLA-DQA1, GALNT14, RSAD2, TLR3, C2, APOBEC3F, CD38, KIF2C, IQGAP3, PARP12, RNF144B, MAPT

Column: 12931_2022_2046_MOESM1_ESM.xlsx-IFNvsControl-Unnamed_1
Genes (456): PDE4D, IFITM1, SLC37A1, BRIP1, STAC, RNF19B, CD38, LRRN1, DDX60L, FAM124A, SAMD12, ZNF385B, CLIC2, TRAFD1, MICB, PDE3A, PCLO, OASL, ISG15, HLA-DOB, PDCD1LG2, JAK2, ZNFX1, ISG20, MUC1, EXOC3L4, LGALS3BP, TMEFF1, RSAD2, PDE1A, ASPA, KANK4, PYCR1, PRRG4, SAMD9, TRIM21, PPM1H, PARP12, VAMP5, FSTL5, FAM241A, KLHDC7B, SOCS1, VCAM1, MMP25, SPARCL1, CIITA, APOL2, MAP2K6, DLGAP5, OAS1, RASSF2, PXT1, PLCH1, DHX58, HLA-DRB1, C11orf87, HLA-DPB1, IFIT5, CPEB1, C20orf141, GALNT18, ARL9, ELN, KCND3, IL32, FBXO39, LRRN2, IL15RA, TLDC2, FBXL22, CETP, DPYS, ZNF488, BST2, OPTN, FHAD1, SEPTIN4, NDNF, IL33, INSRR, MLKL, DEPTOR, KCTD14, ACTG2, CCL13, C1QTNF7, RIGI, ADAMTSL3, SLC15A3, PLAAT4, BATF3, SLFN12L, IFIT3, RARRES1, DEPP1, ETV7, BDKRB1, RIPK2, SP100, PKD1L2, SFXN2, CLIC3, CSRNP3, CX3CL1, VAT1L, IFIT1, ADAP1, BMAL2, PRSS35, RAB27B, WNT2, MYOM1, MAPT, TLR2, IRF1, IFI44, WARS1, TNFSF13B, IFI27, CCL8, ADGRF3, SPTLC3, MX2, RAB31, SCN2B, CXCL16, A2M, BHLHE41, COL21A1, LGI1, PARP9, NGFR, IFIH1, HLA-E, PLA1A, CCL5, CR1L, KIAA0040, SERPINB2, GAP43, CNN1, CD274, PKIA, IFI44L, AVIL, CXCL10, CCDC169, CP, LRRC17, BTN3A2, ACTN2, APOBEC3F, SQOR, CHRNA1, TAPBP, CSF1, TM4SF20, GIPR, PSMB9, KCNK15, DES, PIK3C2B, GIMAP2, HLA-A, XAF1, HLA-DQA1, FAM20A, TNFAIP2, CEACAM1, CFH, VSNL1, CPXM1, SARDH, FZD5, APOL4, AKR1C3, HLA-DQB1, IL31RA, TMEM229B, GSAP, CCNJL, ENPEP, EXTL1, TRAPPC3L, PIK3R3, KCND2, SYPL2, PMAIP1, IQGAP3, BTN3A1, ITK, FYB1, RHBDF2, IRF2, CDH5, BATF2, IFI30, UHMK1, KDR, SLFN11, IL4I1, SMN1, C4A, CACNG6, C4B, ZNF267, PSMB10, SCML1, XRN1, TAPBPL, RIPOR2, TSPAN13, GSDMD, APOL3, TNFSF10, OLFM2, STXBP6, PLCL1, CD7, C2, STAT2, IFIT2, EBF3, BTN3A3, CFB, NOS2, TYMP, CXCL11, CTSS, FAM107A, MT1M, HERC5, SMTNL1, NAP1L3, GCH1, LY75, FAIM2, ERAP1, AFF2, TNFRSF10D, FKBP5, CD40, PTGS2, CCDC68, TRIM22, ATP8B4, MCUB, FER1L6, PARP14, RASD2, CRACD, RGS16, HAPLN3, DLK1, OAS3, B2M, PML, PSG1, CASP1, C3, ACSL5, GBP5, GJD3, TMEM140, LGI4, APOL1, GBP3, TMEM35A, MSX1, KRT4, TAP1, IFI35, ST6GAL1, CPA4, IL12A, APOL6, RASSF9, SLX1B, HLA-DOA, HHIP, CA11, HLA-B, XIRP1, GBP1, JAKMIP3, LRRTM2, MT1E, INMT, IRF7, FLT3LG, HLA-DMA, DEXI, LAP3, PSTPIP2, CD74, GRIP2, CCL11, CMPK2, CD14, PIK3AP1, CYP26B1, PSME1, ASIC1, SSTR2, HLA-DRA, CADPS2, NANOS1, SGCD, RNF144B, CALHM6, USP18, APOBEC3G, TNFRSF14, STAT1, CCL7, FLRT3, ELFN2, PRKCZ, NUB1, BOLA2, UBD, CRYBG1, CXCL9, ABCB1, FRRS1L, ANO4, HLA-DPA1, ALPK1, SERPING1, NMI, CREB5, PSMB8, SAMD9L, RAB20, MOV10, FAM167B, TLR3, SLC12A7, NLRC5, GRM4, TNFRSF1B, GUCY1A1, ANGPTL1, SLC25A28, HLA-DMB, TGM2, GALNT14, ERAP2, DDX60, GMPR, C5AR2, ASPHD2, UBE2L6, L3MBTL4, APLN, IFI6, GBP4, HLA-C, SLC7A14, MT2A, KCNJ12, MEX3B, CIMAP1B, BTC, HLA-F, SCN3A, HELZ2, NTRK1, IL18BP, GPER1, GLI1, ZNF385D, HERC6, ENPP5, LRATD1, SORBS2, GADD45G, ATP1A2, SLC2A5, KCNJ15, GRAMD2A, RNF213, ICAM1, PIEZO2, FBXO6, CCL2, TESK2, SCAMP5, MST1R, SECTM1, NKX3-1, AIM2, PPA1, OTOGL, GOLM1, PSME2, SLAMF8, MX1, RBM47, THEMIS2, FCGR2A, VASH2, INHBE, PLSCR1, GBP2, EID3, DRP2, LYPD5, HSPA12B, TRIM69, STOX2, CARD16, IFITM3, RTP4, SLFN13, UBA7, NOD2, STEAP4, PARP10, IGFLR1, GRAMD1C, ALDH3A1, GPR137C, NAMPT, OMG, LONRF2, EPSTI1, HSD17B6, PTGIS, AK4, CFAP263, EXOC3L1, CCDC194, SLC39A8, IRF8, ATF3, KIF2C, LGALS9, TRPC6, ZMYND15, FAM13C, OAS2, GK, IL12RB1, ART3, CACNA1G, TAP2, RUNX3, IGSF10, SAMHD1, SP110, IDO1, DTX3L, GBP6, AGBL2

Column: 12931_2022_2046_MOESM1_ESM.xlsx-FP_TNFvsControl-Unnamed_0
Genes (743): MMP10, ALDH1A1, SSTR1, CFB, NMNAT3, GRIK4, PALMD, CA8, COL21A1, EPSTI1, PSME2, NRP2, PLK3, TRIL, HLA-DRA, NSG1, NUAK2, LRRC15, KYNU, ATOH8, MMD, CLDN11, CD38, FGL2, TNFRSF9, LAMA2, SLC39A8, IL33R, CACNA1H, HHAT, ARL4C, SAMD11, ASPN, OGN, FPR1, ANO9, TNFAIP3, GRAMD1A, PTGES, BCL7A, NR1D1, GRAMD2B, MT2A, ADAP1, TNFRSF11B, PABPC4L, MOV10L1, SEMA3D, FAM153A, VAT1L, FSTL3, SNCA, LONRF2, SMPD2, RASEF, SEMA6D, RAPGEF5, DBP, ANGPTL7, INSYN2A, CNIH3, SERPINA10, RAB7B, PALM2AKAP2, SYT7, APOL2, C5AR2, OBSCN, LSP1, ANO3, PLEKHA7, FAM171A2, BIRC3, B4GALNT4, PLEKHH2, MAP2K6, NCKAP5, DYNLT4, NFKB2, VLDLR, GCH1, MYBL1, SAA2, GTPBP6, NKX3-1, JAKMIP3, RASSF9, MEGF10, STX11, CCL20, KIAA1549L, MAP3K5, FAM167A, SDC1, PDLIM4, HECW2, SLC7A5, CCN3, OLAH, PDE1C, NHSL2, CDON, ZSCAN31, TNXB, APLN, EGR1, ERRFI1, EVI2A, SLC16A6, ZBTB16, APOL3, NPAS2, COL15A1, GXYLT2, PLN, KNDC1, STAP2, CTTNBP2, PIEZO2, ADAMTS2, ICAM1, ZC3H12A, AOC2, TNFAIP2, TG, GGH, ADGRD1, FAM107A, RHBDL2, ANKRD24, SGPP2, SHC4, COL4A5, IL15, UBD, FILIP1, DPEP1, RGS4, ANO1, SLC7A2, CHRDL2, MCOLN2, HLA-DQB1, FGD4, C1QTNF1, TUBA4A, MT1E, MMP1, NEIL3, EYA1, PDE7B, MT1M, IGFBP2, PRSS3, HHIP, ITGA7, SCN4B, RHBDF2, SLC15A3, PPFIA4, CSF3, POSTN, NXPH4, FAM149A, PPFIBP2, GGT5, AOX1, ARVCF, LIFR, NDNF, TSC22D3, QPRT, CASS4, LAP3, DACT1, BMF, KLF15, USP53, GDF10, COL4A3, ZNF365, SSX2IP, IL15RA, IFNAR2, FKBP5, GLP2R, IRF8, WNT11, SAMD12, CHST6, ACSL5, SOX4, HMMR, WASF3, MYO3B, NFKB1, DEPP1, PRKG2, MAN1C1, SRGN, COL26A1, INMT, IGFBPL1, FBXL22, FHIP1A, C16orf89, CRACD, ZNF488, NFKBIA, MOB3B, CHST7, CXCL1, PLPPR4, CHRM2, EBI3, ADAMTS4, CORO2B, CLMB, MAMSTR, FRRS1L, TM4SF1, FRMD5, SAA1, LFNG, IL17RD, LOC102724428, NRGN, PKNOX2, RAB26, PPP3CC, TRPC4, OR5B2, RELN, EGR3, MAOB, RAP1GAP, CYTIP, ATP1A2, FIBCD1, MARCHF10, PSMB10, CTSH, CCDC28B, CRABP1, RND1, HSD17B6, KLRD1, CGNL1, KCNE3, TEX11, PLXDC2, NNMT, NETO1, CCN4, TIPE3, CDH6, HSPA2, GIPC3, IKBKE, MKX, RASSF4, MT1F, RAB11FIP4, C10orf105, PARP12, IRF1, S100A3, SARDH, MED12L, PSG5, SAT1, KALRN, CCL5, PRG4, IFIH1, ADAM12, TCIM, CX3CL1, EPHA5, SHISA2, GREM2, AKR1C1, KRT19, MMP19, MAP2, MT1G, PRR29, NR1D2, SLPI, CCKAR, GLI1, FAM90A1, SCN3A, FLRT1, CDH18, DNER, SLC31A2, CACNA1G, OSR2, GDF15, ITGA10, HMCN1, SLC39A10, TUBB3, COLEC10, GDF6, ERVMER34-1, GAP43, SCN2A, CCDC3, EFNB2, NRG1, HSPB3, GPR132, CCL11, SEMA3B, CD163L1, AIF1L, TRIB3, PPP1R3C, SAMHD1, PAPSS2, C17orf107, C11orf96, STEAP4, BEST4, VCAN, ANGPTL1, AFF3, GJA1, PCDH10, SRGAP3, KLHL38, SULF2, ROBO2, TRIM36, PHGDH, DLK1, CFLAR, HLA-DOA, GASK1B, N4BP3, ADAMTSL1, EGR2, PRLR, FAM20A, BATF3, PLPP2, SLC1A3, ADAP2, ADAMTS14, GPC2, MT1X, DNAH5, PTX3, ANGPTL2, SLCO5A1, RASD2, TRABD2B, PDE4D, HLA-F, OMG, CFAP299, SCG2, ACOT11, GAL, WNT2, TNFAIP6, DRP2, PLEKHG6, OR2I1, IL7R, ELF3, RRAD, ABI3BP, PTP4A3, ADAMTS1, CD163, ASIC1, SGCD, SERTAD4, SCN7A, ADORA1, TRIM47, MTCL1, TSPAN33, MFSD2A, PRSS35, SLC2A12, SUSD5, ARHGEF37, PMEPA1, C11orf87, PREX2, BAALC, FAM131B, ASNS, GALNT15, COL4A4, GNG7, GAS7, SLC6A9, PNMA6A, TMEM178B, SEL1L3, GPRC5B, ART5, BACE2, MSC, MDFI, EMILIN3, TENT5C, STOX1, SLCO3A1, VEGFA, RGS2, MLKL, GPR37L1, CLEC4E, TJP2, PLB1, ALKAL2, PDZK1IP1, CCDC169, EDN1, CD82, HLA-B, FAIM2, KLHL41, CSF1, SLC7A14, KDR, PLA2G4C, ATP2A3, KLHL25, FLRT3, RARRES1, KIF26A, DIRAS1, RASSF2, L3MBTL4, EFHC2, NCEH1, CRACR2B, PLEKHG4, ANKRD1, FER1L6, TIFA, NR3C2, S1PR1, TNFRSF1B, PER1, SPTBN4, RASL11B, RASL10B, MALL, PER3, MAF, C12orf60, SLCO2A1, MARCHF3, MAOA, MEI1, USP2, G0S2, EXOC3L4, SLC28A3, TRNP1, TAP1, PLCB1, LOC124900286, PPP1R9A, ERBB3, NUDT4B, CIMAP1B, TMEM26, SOX15, IGFBP3, OLFML2B, NOD2, PARD6G, KCNQ3, FRMPD4, DOK6, CCN5, EPHX2, TLCD1, PDE3A, MEST, TMEM119, GK, KCNB1, SAMD3, PDCD5, INSYN2B, PKIA, KRT4, CAVIN2, CMKLR1, TENM4, PRAG1, PRSS23, MTUS1, SLC16A12, NAMPT, PSAT1, CXCL6, MLPH, ALOX15B, ELFN2, KRT18, RASGEF1A, TNIP1, SLITRK6, DTNA, ACHE, NLGN3, TMT1B, CDH5, CST6, IL13RA2, KIT, PRDM1, CALHM6, NOX4, CXCL3, GSTM5, COL13A1, IRS2, CD248, TGFB2, TRPA1, OLFM2, GJD3, P4HA3, SESN3, FGF18, KAZALD1, CABCOCO1, RND2, TINAGL1, PYCR1, CYGB, LGI3, PDPN, GSAP, BMP6, SCN2B, SORT1, H2AJ, ACKR3, CCND3, TMEFF1, TYMP, RASL12, PDE1A, DLL4, MTARC1, NPW, DENND2A, CRISPLD2, SLC39A14, ACAN, COL5A3, ENPP5, PIK3C2B, PSTPIP2, PYGM, STK32B, EFR3B, RASL11A, TMT1A, SYT12, C3, GABBR2, F2RL1, TFAP2A, STAC, UGP2, PID1, RAPGEF3, ASIC2, EPHB3, RCAN1, KCND3, BLK, SMIM3, SPARCL1, PSMB9, BRINP1, CLDN1, SLC2A6, IRAK3, ZDHHC23, FTH1, WWC1, HCAR1, WTAP, CHST15, TNFRSF8, OSBPL10, CCDC69, PPP4R4, TRAF1, PAPLN, NPAS1, HEYL, MPP3, RCOR2, RBM47, AKR1B1, SOX9, KCNS1, CXCL5, JAK3, SLC40A1, PPL, CAMKK1, UNC5B, FOXO1, IRAK2, TSPAN13, RTP4, USP54, BMAL2, B3GNT5, SIK1, CISH, ADRA1B, IP6K3, CYP26B1, PGBD5, TMEM130, TLR2, KCNK15, ANKRD29, HCK, CRABP2, CYP7B1, SLC38A11, TAPBP, TMEM200A, LDB2, HPN, FZD5, PTGFR, CH25H, RNF144B, SETBP1, DEPTOR, CCDC85A, EML5, CYS1, FILIP1L, RELB, SLC29A4, MMP27, ZNF385D, TMEM266, GPER1, SVIL, CPEB1, NFKBIZ, ELOVL7, PIK3AP1, NTM, FAM110B, SLAMF8, CYTL1, ETV1, ABTB2, SLC14A1, ALDH3A1, CD34, CPA4, SPNS2, IL32, PHEX, CCDC102B, CXCL2, AMPD3, SPEG, SBK1, EPB41L4B, IL18R1, HSPA6, CARMIL1, MBP, GCNT1, VCAM1, IL1B, OAS3, SLC1A7, CXCL12, APOL1, SERPINB2, CXCL8, RTKN2, SCUBE2, BDKRB1, SEMA3A, TAC1, TPD52L1, RHOJ, JPH2, APCDD1, UCN2, HSD11B1, HIVEP3, CHI3L2, SLC35F2, DKK2, HIF3A, SYN2, KCNJ2, CTSS, IL6, SLC43A2, MAP3K8, RCAN2, SMCO2, FAM13C, DUSP1, ODAD2, ABCA4, SQOR, SGIP1, CXCL10, CADM1, MMP25, CCL2, ARRDC2, GPX3, LHFPL6, C1QTNF7, ABCG1, TMEM35A, MSR1, GLUL, PSCA, FIBIN, SLC19A2, NFKBIE

Column: 12931_2022_2046_MOESM1_ESM.xlsx-FP_TNFvsControl-Unnamed_1
Genes (744): CFAP299, EXOC3L4, ASPN, KDR, TMEM266, ABCG1, PID1, PPP1R3C, KCND3, NEIL3, LONRF2, NFKB1, FOXO1, GALNT15, ERRFI1, RASEF, SLC6A9, SYN2, NUDT4B, TAC1, MAP2, ARRDC2, SOX9, PLEKHA7, MARCHF10, ADAP1, SQOR, PLPP2, KCNE3, STAP2, LAMA2, PDCD5, UGP2, TMEM200A, CYS1, SIK1, KIAA1549L, EYA1, APOL1, GTPBP6, HCK, HMCN1, G0S2, ZBTB16, CARMIL1, CD38, GPER1, EPHA5, MT1X, EGR3, SLC40A1, PDE4D, FILIP1, H2AJ, TSPAN13, GDF15, ADAP2, KCNK15, NCKAP5, MOV10L1, L3MBTL4, IL6, ANKRD1, CDH18, ALDH3A1, PLEKHH2, EGR2, TMEM119, DKK2, SLC1A7, VAT1L, KCNB1, RARRES1, C16orf89, SLITRK6, IL33R, TYMP, PABPC4L, RASL10B, ZNF385D, CLDN11, TMEM178B, FAM171A2, IL13RA2, CCDC28B, SCN4B, SYT12, RASGEF1A, ACOT11, NPAS2, MAP3K8, NOD2, TSPAN33, RAB11FIP4, GRAMD1A, DLL4, CLDN1, SLCO2A1, RASSF4, APCDD1, SESN3, FGD4, FAM20A, IL17RD, ABI3BP, ADAMTS1, CX3CL1, MKX, KRT18, SCG2, CGNL1, CAVIN2, TNFAIP2, VCAN, MT1E, CD248, MCOLN2, SVIL, TMT1B, EML5, STOX1, NNMT, CCDC3, GAS7, FAM153A, TIPE3, TEX11, BATF3, APOL2, CTSS, CDH5, RNF144B, CHRDL2, C17orf107, SEMA3B, SLC31A2, ITGA7, MTARC1, PDZK1IP1, SLC29A4, HIVEP3, RELB, TNFAIP6, NRG1, MLPH, IP6K3, FSTL3, ALDH1A1, TNXB, SGIP1, JAKMIP3, AOC2, ANO3, SLC7A2, PREX2, NCEH1, FLRT1, SUSD5, SEMA6D, TLR2, WWC1, INSYN2A, ANKRD29, FKBP5, TMEM26, PRG4, CTSH, PSAT1, C10orf105, CXCL6, PDE1A, CRACD, DIRAS1, CLEC4E, KLRD1, TG, MBP, SAA2, HIF3A, RTP4, SLAMF8, NXPH4, OAS3, UCN2, ADAMTSL1, UNC5B, PARP12, SLC7A5, SPEG, FTH1, SLC16A12, SCN2A, NR1D2, PAPSS2, BDKRB1, TSC22D3, IFNAR2, HSPB3, NFKBIE, GDF10, MFSD2A, PRSS23, AOX1, CADM1, NFKBIZ, EPB41L4B, SSTR1, NFKB2, SLC38A11, MMP10, CYGB, MAMSTR, SAMD12, MMP1, MT1G, RAPGEF5, SLC15A3, SERPINB2, KIF26A, PSG5, SAT1, ARHGEF37, TRIM36, GSAP, BAALC, TRNP1, CPEB1, PALMD, GPR37L1, NAMPT, SLC7A14, KCNS1, SHC4, COL4A4, SBK1, CFB, CISH, CHI3L2, OMG, ERVMER34-1, STAC, SCN2B, SYT7, SLCO5A1, BMP6, DBP, PIK3AP1, GRIK4, CHST15, CCN3, CCDC169, RRAD, NTM, FAM167A, CCN4, KRT4, ACHE, CXCL8, ELOVL7, EFHC2, TJP2, BLK, AKR1B1, FPR1, ITGA10, FGL2, CD82, MTCL1, CRABP2, COL4A3, SEMA3A, RAB26, MTUS1, SEC16B, KLHL38, DACT1, MED12L, AFF3, TINAGL1, RGS2, GLUL, IGFBP2, TNFRSF9, CCL5, GIPC3, ASIC2, PPFIA4, SPARCL1, OLFML2B, EBI3, RBM47, MALL, IL18R1, KCNJ2, MDFI, GAL, ROBO2, RCAN1, HSD17B6, QPRT, SLC43A2, ANGPTL7, PSMB9, BEST4, SLC28A3, IGFBP3, USP53, B4GALNT4, SNCA, GPX3, ZSCAN31, LHFPL6, FHIP1A, PER3, FLRT3, TLCD1, CCDC102B, DPEP1, CDON, PTGFR, PMEPA1, PNMA6A, OGN, CHST7, PGBD5, PPL, MYO3B, PSME2, DTNA, RASD2, ASNS, SLC39A8, SAA1, PYCR1, HMMR, MPP3, RHOJ, GSTM5, PIEZO2, HLA-B, ZC3H12A, TNFRSF8, VCAM1, EFNB2, PLK3, GABBR2, SLC39A10, GAP43, CXCL1, PDE7B, BMF, CFLAR, CD163L1, HLA-DQB1, C12orf60, CACNA1G, CALHM6, ERBB3, SOD2, MAN1C1, AIF1L, CPA4, DEPP1, KIT, CORO2B, TMEM130, MYBL1, FIBCD1, TFAP2A, ETV1, CCKAR, MMP25, IL1B, GLI1, MOB3B, RAP1GAP, KLF15, PPFIBP2, DEPTOR, ANO1, PRSS35, OLAH, IRAK2, GNG7, EDN1, ENPP5, C5AR2, CSF1, TRIL, PLN, TM4SF1, C3, CRISPLD2, PIK3C2B, CCL20, JAK3, PKNOX2, KALRN, GK, ADAMTS14, OLFM2, SCUBE2, ADAMTS4, PHEX, PSTPIP2, PPP1R9A, SRGN, SETBP1, EPHB3, ANGPTL1, LDB2, FILIP1L, CHST6, GGT5, S100A3, EVI2A, SOX15, B3GNT5, DNAH5, MARCHF3, ABCA4, SLC2A6, UBD, KRT19, PSCA, PDLIM4, HHAT, PAPLN, CH25H, PLEKHG6, SAMD11, PLEKHG4, CCL2, N4BP3, TUBB3, TAPBP, SDC1, IL32, SOX4, SLC14A1, CYTIP, AMPD3, CXCL5, TIFA, PCDH10, COL15A1, WNT11, CRABP1, RASSF2, OR5B2, MAP3K5, CYP26B1, STEAP4, SPTBN4, CXCL10, HLA-DOA, ACSL5, TAP1, PDE3A, IRF1, HSD11B1, FIBIN, RASL11A, SARDH, CACNA1H, STX11, BCL7A, DYNLT4, PRDM1, KAZALD1, CRACR2B, MSR1, GREM2, SULF2, FZD5, CASS4, FAM107A, MT1M, PDPN, ELFN2, FAM13C, ADAM12, TRAF1, FAM90A1, FGF18, CABCOCO1, ATP2A3, CDH6, HSPA6, CD163, IL15RA, COL26A1, SLC1A3, MMP19, SLC2A12, SGPP2, LFNG, TNFRSF1B, GGH, TRPA1, SMIM3, ZNF488, SCN7A, NFKBIA, HHIP, HLA-DRA, EPHX2, CD34, ALKAL2, POSTN, PDE1C, CCDC69, RND1, ART5, BRINP1, FRMD5, CCDC85A, C11orf96, NR3C2, MLKL, ANGPTL2, SLC19A2, IL7R, PSMB10, DRP2, PLB1, NLGN3, ADAMTS2, MMD, PRKG2, CCND3, FAM110B, ANKRD24, GASK1B, C11orf87, MEGF10, LGI3, SORT1, COL4A5, RASL11B, IL15, GPR132, USP54, ACKR3, BMAL2, CMKLR1, IGFBPL1, HLA-F, CXCL3, RHBDL2, COL21A1, SLC35F2, IRS2, TRABD2B, CYP7B1, PRAG1, ODAD2, LSP1, TGFB2, GPRC5B, ARL4C, NPW, RGS4, NHSL2, S1PR1, PHGDH, CNIH3, CLMB, EGR1, PLCB1, RTKN2, LRRC15, GJD3, F2RL1, RHBDF2, OBSCN, AKR1C1, MMP27, RASSF9, PPP4R4, TUBA4A, IRF8, GCNT1, SMPD2, HCAR1, GCH1, CA8, ZNF365, ARVCF, NMNAT3, SLPI, CCN5, DENND2A, SERTAD4, PRR29, CCL11, ABTB2, WASF3, IRAK3, SEL1L3, PTX3, BIRC3, HECW2, PTP4A3, PYGM, CTTNBP2, CXCL12, TMT1A, PLXDC2, NKX3-1, PRSS3, NR1D1, NETO1, NDNF, NPAS1, COL5A3, FAM131B, MAF, ADRA1B, SEMA3D, PPP3CC, GLP2R, SCN3A, FER1L6, RND2, COL13A1, RCAN2, SLCO3A1, TRPC4, ADGRD1, CHRM2, INSYN2B, KNDC1, EFR3B, HEYL, C1QTNF1, ATP1A2, PLPPR4, CASP12, CIMAP1B, MAOB, P4HA3, PARD6G, DLK1, KCNQ3, INMT, ALOX15B, TENT5C, SPNS2, FRRS1L, PALM2AKAP2, TRIM47, RAPGEF3, FAIM2, DOK6, FAM149A, SGCD, CAMKK1, RASL12, WNT2, STK32B, PKIA, C1QTNF7, EMILIN3, GJA1, PER1, EPSTI1, KYNU, ASIC1, VEGFA, APOL3, GDF6, ACAN, MT2A, CSF3, SMCO2, RCOR2, SAMD3, GXYLT2, H2AC18, TRIB3, ICAM1, NRGN, CST6, MT1F, TNFAIP3, SLC39A14, KLHL41, ELF3, RELN, VLDLR, ATOH8, HSPA2, NOX4, TENM4, DNER, PRLR, JPH2, MEST, APLN, NUAK2, ANO9, USP2, CYTL1, SAMHD1, RAB7B, TPD52L1, FBXL22, MAP2K6, NRP2, CXCL2, LAP3, IKBKE, SHISA2, NSG1, ADORA1, MAOA, TMEM35A, ZDHHC23, MSC, MEI1, HPN, TNFRSF11B, KLHL25, OSR2, LIFR, PTGES, OSBPL10, GPC2, BACE2, GRAMD2B, TMEFF1, SERPINA10, DUSP1, PLA2G4C, TCIM, WTAP, SLC16A6, SRGAP3, IFIH1, TNIP1, COLEC10, SSX2IP, FRMPD4

Column: 12931_2022_2046_MOESM1_ESM.xlsx-FP_IFNvsControl-Unnamed_0
Genes (881): DES, ETV7, IL20RB, GDF15, ZBTB16, PHEX, EGR2, ABCB1, IL20RA, TNNT2, IL34, TENT5B, MAP2, TIMP4, APLN, GPX3, ACSS1, MMP25, IFIT3, HLA-DMA, APOL4, TPD52L1, IRF1, STRA6, SAP30, TM4SF20, CLIC2, LFNG, SYT16, VCAN, C16orf89, CALHM6, ANGPTL2, ERRFI1, VAMP5, WNT11, TMEM60, PPFIA4, LRRC17, ARRDC4, TNFRSF10D, PMEPA1, TIMP3, GXYLT2, OLFM2, FSD1, GPR137C, CTTNBP2, COL5A3, FRRS1L, IFI27, PPM1H, NAMPT, CCL2, RUNX3, GBP1, PRR5L, EPHA5, HLA-C, GBP4, RARRES1, GGT5, VANGL2, HIF3A, LRRC4B, NR1D1, EPHB3, CCDC148, KLLN, ADGRF3, PYCR1, ART3, IRS2, MEX3B, SPTLC3, SIK1, IRF9, GALNT15, HLA-F, VLDLR, SMIM10L2B, GRAMD2A, BTN3A2, CEACAM1, SLAMF8, GBP6, ABCB4, TMEM35A, CADM1, INHBB, LURAP1L, PSMB9, PRSS3, GTSE1, KLHL13, APOL6, CTSS, KCNG1, HTRA4, TAP2, HLA-DPB1, RAPGEF6, DRP2, SEMA3E, HSPA12B, PLCH1, CHST7, KCNS1, ZSWIM5, IFIH1, LGALS3BP, CRACD, SLC14A1, OASL, SLC22A23, CACNA1G, CCNJL, SAA1, NUDT4B, MX1, BTN3A1, OLAH, IRX3, IGDCC4, EVA1C, IRF8, LXN, ZNF385D, RASL10B, SLC12A7, AK4, BIRC3, IFI6, EGR3, FBXL22, IL31RA, HMMR, SAMD9L, COL10A1, MTHFD1L, NEBL, GSTK1, KRT80, GREM1, CXCL11, RIGI, SAMD12, HERC5, IER3, FLRT2, CCDC194, ARSI, RDH10, FBXO39, SLC7A14, IGFLR1, ADARB1, TCAF2, EME1, CIDEC, RASL11B, ALDH3A1, MMP1, SECTM1, G0S2, BAALC, SEMA6A, SH2D5, THBS2, TAP1, CCDC68, LIF, AFF2, MAP2K6, TMT1A, PSTPIP2, DUSP8, LY75, GJA3, STAT1, ELFN2, KCNE3, PARP14, VAT1L, PPP2R3B, SMTNL1, THSD4, GK, TIPE3, ZNF365, FSTL5, CAMK2A, IFIT5, EPSTI1, PDE7B, RCOR2, GADD45G, SPARCL1, CCKAR, KRT7, EXOC3L1, FLRT3, SOX9, SERPINE2, ANGPTL1, INMT, PPA1, MAPK8IP2, ANKRD29, TENM2, NMI, TYMP, SLC7A5, DEPTOR, GBP5, GADD45B, PRRT2, SLC25A12, INSYN2B, CLMB, OAS2, SAT1, INSRR, FAM107A, GALNT14, PPM1E, MEDAG, CYP24A1, LUM, SLC16A12, PARP9, ITK, NECTIN1, LRFN1, NMUR1, COLGALT2, CD74, ISG15, UCP2, CA12, SORL1, HLA-DQB1, OAS1, ANGPTL7, UBE2L6, LAP3, LGALS9, CD24, CD7, MX2, PML, HELZ2, KRT18, SULT1C4, ACAN, CD177, TLR3, CRISPLD2, PLA1A, SYN2, PLSCR1, GPC2, BHLHE41, JAK2, FOXD2, FAM13C, PLS1, TFAP2A, KIRREL3, CCN3, SLFN13, FER1L6, GRIN2A, NLRC5, LOC102724428, BEGAIN, SLC16A4, RNF144B, IFI35, GRM4, SMIM43, MALL, GAS7, CSRNP3, C17orf107, AVIL, FAM20A, NDNF, HLA-DOB, HBD, COL13A1, TNFRSF13C, ZFP69B, GCH1, TRIM14, FGFR2, LRRN2, MOV10L1, OLFML2A, GALNT16, CST6, TESK2, PRODH, ENPP5, RND2, CCL8, GPRC5A, EXOC3L4, ENPP2, PIK3R1, AKAP19, BDNF, CMPK2, TNFRSF14, TNFRSF1B, DKK2, QPRT, CHDH, RHBDF2, DLGAP5, CDKN2B, OTOGL, ACTC1, STUM, ICAM1, N4BP3, IL1A, PDE9A, TNFSF10, LRCH2, LRRN3, RASL11A, XRN1, CD163, IFI44, ALDH1A1, ZFP36, LIPG, CNIH3, CFH, DACT3, CLDN1, RTP4, PRSS35, IFI30, MT1X, TEF, PSMB8, ANO4, MARCHF10, SOX4, GPR85, SCML1, IFITM1, PLAAT4, SYT12, NUB1, SLC7A11, GATA6, NRGN, GCNT1, BATF2, PLXNA2, PGBD5, GUCY1A2, SCN4B, ZNF267, DEXI, CSF1, CX3CL1, STOX2, PHF11, PCDH10, MYBPH, HSPA4L, LRRN1, RASD2, CIMAP1B, LONRF2, PSAT1, RAMP3, CHAC1, EID3, KRT4, APOD, WNT2, SNTB2, NXPH4, DAB1, DTX3L, TNIK, TRIM22, CA11, FAM124A, ASB2, HES1, ITGA7, IL32, COL24A1, CDON, IL18BP, WDFY4, USP2, FAM153A, STK32B, NCKAP5, GPD2, LRIG1, LRRC75A, LGI3, PARP12, TNFAIP2, MMD, CMKLR1, COL28A1, NAP1L3, PRAG1, BST2, APOL2, C1QB, C11orf87, DOK5, KLHL38, PLEK2, LYPD5, TNFSF13B, ITGA10, SLC8A2, PIK3AP1, KCTD16, ZNFX1, WARS1, ADAMTS8, TNFSF18, MLKL, CHL1, MMP10, TRPC4, NRG1, PLCL1, ATF3, CD40, C2, GJD3, COL21A1, GIMAP2, CD38, CADPS2, IFITM3, ADCY5, SIGLEC15, TMEM26, TLL1, SLC25A18, MST1R, TRIM69, NXPH3, CCND3, TGFB3, CRABP2, HSD17B14, NREP, INHBE, B2M, CHRDL2, PKNOX2, GSTO2, CPEB3, FBXW10B, LRATD1, NTRK1, OPTN, MYBL1, FBXO2, GAP43, ERAP2, CD14, ITGA8, FIBCD1, CYFIP2, CAMK2B, TSPAN11, TRNP1, MXRA5, TCF7, RELN, ANXA3, SEPTIN4, CP, STX11, ARHGEF4, DTWD2, COLEC10, CIITA, RSAD2, ALOX15B, ZSCAN31, ADAP1, GOLM1, EGR1, CRYBG1, RASL12, CELSR1, GBP2, GRIP2, DPYS, ST7, KCTD14, IL17RD, ADM2, RIPOR2, DNM1, JADE2, PIR, XAF1, SLC29A4, RND1, APCDD1, ADAMTS14, AFF3, PARP10, UHMK1, NEXN, NKD2, KAZALD1, GDF10, HLA-DRB1, ASPHD2, TRIB3, DOK6, KDR, BMP6, APOBEC3G, TFPI2, DBP, NNMT, C20orf141, ESM1, ADAMTSL3, NETO1, NPTX1, EML5, PDK4, ADRA1B, RAB7B, C4A, TNFSF14, AREG, IFIT1, MMP7, ICOSLG, F2RL1, TMEM132B, SEMA3D, CLDN23, PRSS23, SYTL3, KLF15, MAOA, TLDC2, SYNE2, PSG1, SOCS1, CDX1, USP18, IFI44L, ZNF488, ACSL5, XIRP1, SLC37A1, STEAP4, PKD1L2, SSTR2, PER1, RNF213, PDE1A, MT1M, MMP16, CCN5, ZNF536, SERTAD4, LRRC32, SLC15A3, CFLAR, DHX58, APOL1, SP110, CETP, IP6K3, ARL9, TMEM37, GLRB, BATF3, KRT19, CTSO, CHRNA1, CNTNAP1, LHX9, PSME2, AKR1C2, RDH5, TENT5C, UNC5B, FBXO32, GPAT3, RASEF, TNIP3, ARL4C, NALCN, SIPA1L2, KCNJ15, BTN3A3, GPR150, FIBIN, C3, C4B, AKR1C3, KCNK15, PLCB1, CCDC169, NOVA1, SGCD, C5AR2, ZNF467, GSTM5, TJP2, ROBO2, SLITRK6, SORT1, FGF9, PXT1, PHGDH, LAMA2, RASSF9, RNF19B, NEK10, TRAFD1, GPER1, DPEP1, CSTA, RHEBL1, HSPA12A, NCOA3, DNAH5, MEOX1, AIF1L, ZNF423, CXCL12, GREM2, HLA-DPA1, FABP3, ACP3, NEDD9, ITGA11, CSRP2, TMEM140, NHSL2, KIAA1549L, APOL3, FRZB, PKIA, IVNS1ABP, BMAL1, HUNK, FOXO1, PDE4D, PRRG4, CIART, OMG, GPRC5B, SP100, ADRA1D, NKX3-1, CYP26B1, CCDC69, AMOT, THEMIS2, VASH2, SSH2, DNAI3, IL15RA, CYP27C1, ASIC1, RTKN2, PSMB10, TSPAN13, GAL, MAP3K21, ADAMTS12, ANO1, PER3, FAIM2, FCGR2A, PDE3A, ITIH3, LRATD2, SMO, CLEC1A, BRIP1, GPLD1, ADAMTS1, COL26A1, NPAS1, TAPBP, ANXA4, ARHGEF37, NTM, NQO1, STEAP3, ERBB3, SERPINF2, HLA-B, MT1E, HSD17B6, ZNF280B, PI16, EMILIN3, BCL6, ZMYND15, TSC22D3, DDX60, POU2F2, KCND3, PCLO, DHCR7, ABCA6, FZD5, MMP3, FHAD1, ALDH1L1, HLA-E, GBP3, TEX29, FYB1, CEBPD, ADCY4, BOLA2B, MEST, CXCL10, KIF26B, PTGER3, HLA-DMB, PER2, COL4A3, TAC1, CYS1, HAPLN3, COL4A4, KIAA0040, CCL13, RAB31, PMAIP1, CD274, TNFRSF11B, SLC6A9, TRIM21, GLI1, A2M, KLF6, MICB, SQOR, RASSF2, NTN1, CCIN, GCHFR, ISG20, MOB3B, STAT2, TLR6, TENM4, CSDC2, C1QL1, TLR2, STOX1, IDO1, MUC1, CHD5, RALB, SCD, IDO2, CYP2S1, SYP, BRINP1, NKD1, PCSK9, IFIT2, LRRTM2, IL22RA1, PALMD, ALPK1, FBXO6, GLUL, EVI2A, AURKA, NMNAT3, RAB20, CREB5, FCGBP, IRF7, NOS2, GALNT5, SCN3A, CXCL9, SCUBE2, SAMHD1, PREX1, DEPP1, SLX1B, HERC6, ADGRA3, TUFT1, PPP1R3C, SAMD9, BTC, BHLHE40, GRPR, RGS16, PSME1, TRAPPC3L, MKNK2, CDH5, RGS4, OAS3, AOX1, LRRC15, NOD2, STAC, FKBP5, IL13RA2, JAKMIP3, PDE1C, KIF26A, MT2A, CDA, FAM241A, SLFN12L, PLAU, SLC25A28, GALNT18, PTPRN2, SMIM3, SAMD5, SSTR1, PIEZO2, TAPBPL, CORO6, HLA-DOA, MMP12, NR1D2, CYGB, LSP1, SLC16A6, NUDT4, CPA4, AGBL2, CALCOCO2, SLC1A7, KLF9, HLA-DRA, NCF2, EGLN3, CACNB2, ADORA1, PLEKHH1, TMEM255B, DUSP1, TRIL, GMPR, HES4, LPAR4, PDLIM1, SH2D2A, FAM167B, CSMD2, KCND2, IL12RB1, TRIM45, SERPING1, ERG, TSLP, GRAMD1C
